Paper: PMC4402543
Gene lists read by software from the paper's tables and supplementary files (Rummagene). Names were converted to human gene symbols, whatever the organism studied; row order is not kept.

Column: supp_gkv238_nar-00447-x-2015-File009.docx-0-PCAF_siRNA
Caption: SUPPLEMENTARY DATA
Genes (5): DAB2IP GAPDH HOXA10 HOXA7 HOXA9
